Gene lists read by software from the paper's tables and supplementary files (Rummagene). Names were converted to human gene symbols, whatever the organism studied; row order is not kept.

Genes (10): COL1A1, PTPRC, FGF2, GSN, LDHA, B2M, CCL5, CD44, SPP1, HSP90AB1
Column: 41598_2023_Article_44656.nxml--MNC
Caption: (Fig. 7). Additionally, we identified the top 10 hub genes using five algorithms (Table **4**)  CytoHubba's 5 algorithms ranking top 10 genes, and bold type is a common geneB2MSNCAFGF2CD44PTPRCSPP1LDHATXNHSP90AB1RUNX2

Genes (10): COL1A1, CD44, RUNX2, B2M, IL7, VWF, PTPRC, SPP1, CCL5, FGF2
Column: 41598_2023_Article_44656.nxml--MCC

Genes (10): COL1A1, CD44, SNCA, FGF2, B2M, RUNX2, VWF, SPP1, PTPRC, CCL5
Column: 41598_2023_Article_44656.nxml--EPC

Genes (10): RUNX2, HSP90AB1, LDHA, SPP1, B2M, SNCA, PKM, PTPRC, CD44, FGF2
Column: 41598_2023_Article_44656.nxml--Degree

Genes (10): B2M, HSP90AB1, RUNX2, LDHA, PTPRC, TXN, CD44, SPP1, SNCA, FGF2
Column: 41598_2023_Article_44656.nxml--Closeness

Paper: PMC10576783
